Source: Rummagene, which extracts columns of genes from supplementary tables. Genes are given as human symbols even where the study used another organism, and not in the table's order.

Genes (7): ANPEP, CD14, CD33, CD7, FCGR1A, KIT, MPO
Column: ijp-15-001.nxml--Antigen
Caption: 14 years old but CD10 was seen only in males under 14 years old (**Table 3**)  Aberrant Ag expression in T cell acute lymphoblastic leukemiaCD10CD13CD33CD117HLADR

Paper: PMC6995678
